Paper: PMC12529471 (part 1 of 2)
Source: Rummagene, which extracts columns of genes from supplementary tables. Genes are given as human symbols even where the study used another organism, and not in the table's order.

Column: ac5c02455_si_003.xlsx-Sheet1-Unnamed_1
Genes (1293): ATP6V0E2, ATRN, CHPF2, IDS, FCGR1A, LAIR1, IGSF1, HRH3, OLFM4, TGFBR3, MERTK, PTPRJ, FZD4, SLC39A10, NDRG2, CACNA1A, FAS, GABRG2, TPCN1, SLC25A4, PFKP, PVR, P4HA1, PTGER3, SERPINH1, SLC2A4, LRP1B, KLK6, PLXNB1, HHIP, CKB, CRB1, THSD7A, SLC17A5, ABCA3, GLG1, ABCA1, OLFM1, SLC2A13, ANPEP, KNG1, CACNA1E, TUBB6, UNC5B, GALNT18, SLC25A3, TOR4A, TF, P2RX4, PECAM1, CTSL, SULF2, MOXD1, GALC, NXPH1, SLCO1C1, SEMA4F, PCDH8, FAM174A, SEMA7A, KIAA1549, TMEM200C, TLR7, GPR37, HLA-DQB2, ACAN, SLC39A12, PCDHB8, INHBB, OPCML, ADAM17, GGT7, CACNA1C, CNTN2, MCAM, SCN4B, EPHB1, ASPH, C6orf89, NLGN4X, CSF2RA, GRM3, SLC4A8, C8A, SLC39A14, PTPRT, MCOLN1, AGRN, HGSNAT, FUT4, GOT2, NTN1, IGF2R, H6PD, GRM5, SGSH, LAMC1, SLC25A12, P2RY12, CNNM4, CA11, MASP1, PPIB, GOLIM4, SUSD1, TMED9, EPDR1, LGI1, MDGA1, TNFRSF21, CNTNAP4, GPX4, STOML2, EPHA2, SLC15A4, PCDHGA10, TNXB, ATP1B2, FGFR2, ITGAX, CA10, PPP3CB, NDUFV2, IL1RAPL2, B3GALT6, DPP10, ECE1, DKK3, MAP1A, CRYM, CNDP1, FMOD, ITM2B, ITGB4, NTNG2, CTSZ, PODXL2, CSPG4, PTPRO, PCDH1, CD14, ITGA7, CD44, TMEM67, HLA-DRA, CTSC, BRINP3, IGLON5, SLC13A5, TPBG, LRRC4, TMEM231, CTBS, SEZ6, CBLN2, CDH18, LRP2, COL12A1, DYNC1H1, LRG1, UBA1, PLD3, GGCX, AHSG, GNAO1, RECK, IGSF11, MMP8, FLT1, ASTN2, GPM6A, GDPD2, PCDHGA3, HLA-DQB1, LY86, ADCY9, EPHB3, RAET1G, ANO6, ISLR2, CPVL, BRINP1, GABRA3, TSPAN15, NPC1, ITFG1, THBS1, PCDH7, TMEM181, NOTCH1, GRIA1, PIGN, TMC7, LTF, KIT, SGCE, GABRA2, IL17RB, NEFL, SPOCK2, NECTIN1, GOLM1, PBXIP1, EMP3, HSP90B1, CD9, MGAT5B, HLA-DRB5, SERPINC1, FAT3, PLXNA3, SLC6A7, CDH9, PI16, CD46, TNC, CNTN4, ENPP5, SLC60A1, TSPAN33, P2RX7, SULF1, GLA, PON2, UQCRC1, SPTAN1, NAGLU, COLEC12, EDEM3, RNF149, TUBA1B, GGT5, SPARCL1, CD276, CNTN5, SCN1A, TMEM63C, ANGPTL2, KCNK3, STT3B, SLC11A2, HPN, ICAM2, NCAN, WFS1, HSD11B1, BTN3A3, SV2B, ADAM23, GABRG1, SLIT3, VDAC1, SIGLEC1, PLPP2, CD53, SELENON, NKAIN3, SLITRK1, EMB, ABCA2, ME3, CD55, SLC1A4, EVI2A, CTSH, LAMA2, BMPR2, PROM1, LRRC4B, HGF, GYPA, SLC9A5, MRC1, GRIK3, A4GALT, TMEM63A, H2BC18, PCDHAC2, ADGRL3, CCDC126, ADA2, CADM1, PLD5, BMPER, CHST15, LGALSL, SCPEP1, ITGAM, LAMC3, NRP1, PPIA, GOLM2, HSPA13, APLP2, ST8SIA3, NEU1, FAM234A, LRP1, ARSF, CDH11, TOR1B, NRXN2, PTGS1, CNTNAP1, GABRA1, HNRNPH1, EXTL3, CNTNAP2, SEMA4C, FGFR3, ICAM5, CD83, CYCS, PCDH17, CHST12, SDCBP, PTGS2, DPP7, CDH5, LILRB1, SLC35A5, TMEM87B, GUSB, ATP6V0A1, AMIGO1, STT3A, DACT1, TSPAN13, EMILIN2, PLA2G15, SEMA6D, SCN2B, GRIA4, GPC1, PTPRB, B3GAT1, BSG, ATG9A, ACVR2A, WNT3, LEPR, MET, SLC8B1, C2, BTD, GRM7, NAALADL2, MAP1B, ITGA3, CALU, FOLR1, CAMK2D, CFI, ACTG1, APLNR, COL14A1, SLC6A1, KCNH1, SIAE, TMEM108, HPSE, SPPL2A, POMT1, CDH20, PEBP1, HSPA8, ORM1, LPAR3, FUCA1, SGCZ, LIFR, PRTN3, MAP2K1, TTC17, CRHBP, LDHA, CLN5, MBNL1, SPOCK3, CPE, PPT2, TRIL, MPPE1, VWF, CLMP, VSNL1, SCAF11, PYGL, VWA7, IGSF21, CNP, NCLN, MRC2, MADCAM1, PIEZO1, SORCS2, SCARA3, PCDH9, A2M, DRD1, CD63, ERO1A, NAGA, LMAN2, SEMA6A, NPTXR, TMEM59L, NTRK3, ADAM11, PSAP, ACTN4, GNB1, TENM2, DYNC1LI2, GALNT17, ENTPD2, ELAPOR1, PTPRG, PLPP1, EFNA2, KCNC1, OLFM3, DPYSL2, TSPAN8, VSIG10, ADGRF5, PTPRN, LINGO1, TMEM132C, ACVR1, SELENOP, BCHE, ATP6V0E1, IFNGR2, LAMP2, VWA1, ORM2, LCN2, ITGB2, CD47, PACC1, JAG1, TNN, SEMA3E, CNTNAP5, PLXNA2, CPD, AZGP1, CHADL, GPM6B, HTR3A, LNPEP, P4HB, TUBB, POMK, ARSK, ISLR, PTPRM, BCAM, SLC1A2, LAMA1, NOMO2, SPPL2B, CALR, ST6GALNAC6, LRRC8B, ANGPTL4, EFNA3, SLC25A27, CACNA2D3, NUP210, DCC, SIDT2, TIMP1, FSTL4, RHCG, ALDOA, ENG, TGFB1, NRCAM, DCBLD1, HYOU1, ASAH1, SLC43A3, FAM20B, NRXN3, APOB, CLSTN2, C3, CD59, FBLN7, MME, GABBR1, CRELD1, GRM4, CNNM2, SLC2A1, SLC9A7, EPRS1, ASIC2, MFAP4, HEG1, ERLIN1, CLPTM1L, ART3, F3, GFRA2, KIRREL3, MELTF, ACE, VTN, TM9SF3, PLXDC1, KCNC4, TMEM132A, CYBB, CTSA, GLCE, SLC29A1, PCDHGA9, KIAA0319L, CHRDL1, FAM174B, COLGALT1, BTN2A1, LY75, ATP2A2, ATP5F1B, ELFN2, HBB, FASN, C1QA, HEXB, NTM, PCYOX1, PRNP, SEMA4G, PLXNB3, IL17RC, EMC1, PTPRC, ARSB, CERS4, SLC25A22, CDH10, H2AX, DCHS2, C7, LRRTM4, NELL1, GDPD5, JAM3, ITGB5, RXFP1, SORL1, SEL1L, NECTIN3, ELAPOR2, RNASE1, PLXNA4, CSMD3, HSPG2, PAMR1, STAB1, PLXNB2, ATP1B1, SCN1B, MMP9, MPZL1, ALG9, COX5A, IL17RA, RPN2, SCAP, TTYH1, TCTN1, LIPA, GRM2, DKK2, IGSF3, NEMP1, UGGT1, ACKR3, HPX, ITGA6, FGFR1, CLTC, TMTC1, SSR2, C1R, KCNT1, PKM, GLB1, FN1, NQO2, SEMA5A, ATF6, SOD2, TPP1, CORO1A, ASIC1, TOR3A, MMRN1, TMEM179B, CADM4, CDH13, SLC44A5, C11orf87, TMEM245, COL6A1, PTPRN2, LRRC8A, PPT1, GNPTG, CADM3, MSN, PYGB, P4HTM, PTTG1IP, TLR3, VASN, LGMN, UGT8, PCDH10, PTGDS, GRIA3, POGLUT1, PTPRK, RAB5B, NEGR1, CD274, HP, CSMD1, TOR1AIP1, PKD2, SMPDL3A, ITGA9, SHISA7, LAMA4, TMEM117, APMAP, SLC38A3, ICAM4, MAN2B1, GGT1, TMED4, ADGRA2, PHGDH, SIRPA, PTPRD, FOXRED2, COL6A2, ENTPD1, SLC23A2, CFH, CD164, SLC29A2, CD200, MDGA2, SLC14A1, FAM171A2, SORT1, GAA, ADD1, CNNM3, ABCA8, MEGF9, BST2, ITGB1, HSPA9, FAT1, PCDH20, ELFN1, ANTXR1, IGSF8, B4GALT3, SLC12A9, LRIG2, ACP2, ITIH2, TMEM132D, B3GLCT, SEMA4B, VDAC2, TUSC3, SLC6A11, M6PR, GABRB1, CDH6, NCAM1, ATP5F1A, COLGALT2, CPN2, IL6ST, PLD4, ATP6V0A2, SIGLEC14, ITIH5, SV2A, CRYZ, TMEM87A, ANO5, PCDHGC5, SGCD, NT5E, CACNG3, SLC6A15, FUT9, GPR37L1, CLU, CBLN4, CHRNA4, LMF1, ERAP2, POGLUT3, ESAM, SYPL1, KCNMB4, DAG1, SLC1A3, PTDSS2, HS6ST1, SLC12A2, ADGRB1, CA14, CACNA1B, RAPGEF6, MAGT1, ADAM28, GRID1, GABRA5, SCG2, EMC10, ABCA6, FBN1, OMG, HRG, SV2C, ST3GAL1, NID2, CLDN12, SCN3A, FRZB, GABRA4, ABCA5, GABRG3, GNPTAB, CHPF, MOG, KCNMB1, CDH19, TIMP3, NRP2, GRIK2, SLC44A1, ADGRL1, PTPRU, IFNGR1, ABCA7, SYNPR, C4BPB, ADGRE5, FCGBP, COL5A2, HS6ST3, THBS2, LAMB1, SLC4A10, EMCN, MAN2B2, CEACAM1, EFNB2, CD37, CDHR2, ALDH5A1, GPAA1, EPHA1, RET, IDH2, GABRB2, FOLH1, OLFML3, PLOD3, MDH2, CNTN6, TFRC, BACE1, ENO3, TUBB3, TMEM132B, CD74, PLXNA1, HLA-DRB3, GRIK1, GABRB3, OS9, TRHDE, EPHA3, SEMA6B, NRXN1, CHST6, NPTN, SLC3A2, CALCRL, PLXND1, RNF130, ENPP6, CDH4, TENM3, LRRC32, TOR2A, LRRN1, CHST10, SLC6A17, F11R, L1CAM, SLC15A2, DNER, EMILIN1, DCHS1, LGI2, GAL3ST3, GRIA2, RTN4R, SUCO, ATP2B4, AP2B1, CD151, ADGRG1, ATP1A4, EFNA5, BST1, COL6A3, APOD, TMEM259, SLC17A7, SLC6A8, ITGA2, SUSD2, MAP2, MEGF8, LRP11, EEF1AKMT4-ECE2, CD38, PGAP1, TSPAN6, CREG1, TSPAN9, MFAP3L, SLITRK3, SERPING1, LRRTM3, TINAGL1, YWHAB, EPHB2, PCDHGA6, TTYH3, ERO1B, FKBP10, CAMK2A, LRIG1, TMEM9, AOC3, SUN2, CACNA2D1, ADGRB3, B4GAT1, LYVE1, CELSR3, CACNA2D2, ALK, TMEM132E, KCNK9, HLA-DPB1, ENPP2, LINGO2, ALPL, IL13RA2, ITGB8, NTRK2, CRB2, TMEM178B, SERPINI1, EPHA4, CAPZB, MMRN2, ADGRD1, SERPINA1, MSR1, SEPTIN3, ATP6V1B2, SSR1, GRIK5, NBL1, ICAM3, SEPTIN8, LRRTM2, CSF1R, ERBB3, VNN2, NCR3LG1, HLA-C, SLC12A7, RCN1, MPI, DGCR2, SLC7A1, CRYAB, OSTM1, PCDHB10, GRID2, PRCP, HEPH, GFAP, ITGAL, PRELP, CD68, GLRB, CACNG2, SLC44A2, BGN, ALDH6A1, FSTL1, PTPRZ1, SERPINA6, FLII, NTNG1, POMT2, TMTC3, HK1, HRC, SGCB, SEZ6L, C4B, EFNB3, ENO2, LMAN2L, MAG, FGL2, LAMA5, GPR107, GABRD, LINGO3, MAN2A2, INSR, MYORG, TEK, OLFM2, SLC1A5, TNFSF12, APLP1, POFUT4, OGN, PLTP, IL27RA, BPNT2, VSTM2A, TLN1, IGSF9B, LSAMP, ITGB3, RNF216, ITGA1, UNC5D, PTK7, LARGE1, EGFR, RTN4RL2, CHST1, ENO1, SORCS3, TLR4, PTPRF, EFNB1, TSPAN3, GRM1, LUM, CELSR2, DNASE2, CPM, ANOS1, RPN1, PIN1, STX1A, LRP10, GGH, CHL1, TNR, SLC4A1, HAPLN1, NFASC, SOD3, LAMP5, AMIGO3, TMPRSS5, NCAM2, SEMA4A, VSTM4, ENPP4, LOC102724197, ITPR1, IL33R, GRIN1, DCN, STS, FLRT2, FKBP9, PDGFRA, NAGPA, SLITRK2, SEL1L3, ABHD12, ROBO2, SCN2A, CNTN3, SLC12A5, SDK2, TMEM106B, ERBB4, ARHGAP1, ENTPD3, NCSTN, LAMA3, TMEM25, ATRNL1, TOR1A, EDNRB, CD40, CNPY3, IL1RAPL1, CEMIP2, PFN2, IDUA, ATP1B3, HEXA, OSMR, CERS2, GPR158, SCG3, ADAM9, STIM1, CP, ADAM15, LRPAP1, DPP6, EMID1, ADGRL2, WNT7A, CSPG5, GALNS, GAS6, TOR1AIP2, CADM2, TMTC4, GPI, THY1, BRINP2, GABBR2, CSMD2, CDH2, TMEM248, SLC22A5, TSPAN31, PCSK2, TMX3, F2, NPR2, RHOA, IFNAR2, DISP2, CDH12, PGAP3, AXL, RNASE6, LRRC24, FAM171A1, HMCN1, CLPTM1, ICAM1, ABI3BP, BTBD17, PTPRS, QPCT, SLC17A6, MANBA, ERMP1, EDIL3, GDE1, ITGA5, MGME1, DNM1, SLC24A2, SPON1, MPZ, FAM171B, SEZ6L2, HEPACAM, CRHR1, GFRA1, TMX4, POMGNT2, PTH1R, SERPINA4, LRRN2, SLC7A2, IGF1R, NLGN1, LAMB2, STIMATE, CRLF1, CPQ, SLC45A4, GBA1, LGALS3BP, MYH9, GPNMB, SLIT1, PLOD2, GM2A, MAPRE3, VCAN, PREPL, SERPINE2, ASTN1, ENPEP, NTSR1, TENM4, CTSF, PLXNC1, PIGT, LRFN5, NEO1, HLA-DPA1, FGG, EDEM1, CDC50A, DSCAM, LEMD3, BCAN, TMEFF1, CDH7, MAN1A1, FAM234B, SLITRK4, RNF13, CD163, GXYLT1, NAXD, LMBRD1, IL17D, HLA-DRB1, TM2D1, PLOD1, ALCAM, SLC4A7, PLXDC2, P2RX6, CD109, ITGAV, TM2D3, CXADR, PCDHGC3, CD180, MIA3, FGF9, CNR1, NAAA, CCT4, RTN4RL1, VSIR, SLIT2, CD58, ADGRB2, JAG2, SEMA4D, PODXL, PCDHGB2, NLGN4Y, CACNG8, ANO3, TXNDC15, GLMP, SIDT1, ANGPT2, NXPH3, GLT8D1, AGT, NPTX1, CRMP1, TYRO3, EFCAB14, AQP1, POTEE, BSCL2, PLBD1, TMEM106C, DPY19L4, TLR2, S1PR1, ENTPD5, FTH1, TMEM131, CD34, ICOSLG, MPO, HAPLN4, THSD1, ADAM22, ALDOC, MEGF10, CNTFR, ATP6AP1, ADAM10, CDH8, APOH, TRIM13, KIAA0319, SCARB1, SERPINA3, CASD1, SHISA9, LMF2, LRP4, CLDND1, ADGRL4, LRRTM1, HLA-DQA1, TPBGL, HBD, SORCS1, ADAMTSL2, B3GALNT1, LTBR, NCEH1, UNC5A, DSCAML1, IL1RAP, PLPP3, IGFBP3, NPTX2, GDAP1, TENM1, TMEM130, LRTM2, JCHAIN, TGOLN2, LRRN4CL, JAM2, UQCRC2, IFNAR1, LAMP1, SMOC1, PIGS, SLC12A6, UCHL1, SLC39A6, RELN, TIE1, TUBB4B, TSPAN7, SYN1, FCGRT, SCN3B, SCARB2, ATP2B2, GRIN2A, CERS6, PTGFRN, GNS, NELL2, ADORA1, TMEM240, CD40LG, ARSD, GAPDH, ATF6B, ATP5PO, PC, RAB21, CNTN1, SCN8A, YWHAQ, GRIN2B, FBLN1, CD82, NPC2, CDHR1, LRRC4C, STXBP1, PCDH19, PLBD2, CACNA1I, FNDC4

Column: ac5c02455_si_004.xlsx-Sheet1-Unnamed_1
Genes (1143): SCG2, PLXDC2, SPOCK2, SLC44A5, LINGO3, GRID1, NEO1, PCDHGC5, SPPL2B, FZD4, SLC12A2, CNNM2, C7, NPC2, COLEC12, KLK6, MMP9, ADAM15, IGFBP3, ENPEP, MIA3, LRRC4B, CTSF, FKBP9, NCAN, IFNGR1, AXL, ORM2, HAPLN4, PLXNA1, SUCO, TNC, GABRA1, ADAM10, TGOLN2, CD58, APLNR, CACNA1I, ABCA1, CLU, IGSF21, PCDHGA3, EMC10, SV2C, HLA-DRB3, LRIG1, CD53, LMBRD1, ASPH, CD63, CHADL, TENM2, CACNA1C, SELENOP, FBLN7, CNTNAP1, ENTPD3, TMEM231, ENPP6, P2RX6, GABRA5, SORL1, FUCA1, ART3, PCDHAC2, SEMA4C, TUBA1B, ADGRL1, BST1, CD9, MCOLN1, TPP1, HRC, IL13RA2, ITGA3, NCLN, GPR158, SLC39A10, PTPRG, MELTF, JAM3, NPTX2, C11orf87, CFH, TTC17, ALK, ADGRF5, PTPRF, LAMA2, CD83, TFRC, LAMP5, PLXNB1, OPCML, NKAIN3, PTPRD, SLC6A8, HGSNAT, GDPD5, PTPRO, PCSK2, FN1, GRM2, FOXRED2, ELAPOR2, ATP6V0E1, RTN4R, PCDH20, KIAA1549, FCGRT, DSCAM, CSMD2, HGF, NTM, GRIN1, JAG2, TOR2A, SLC6A7, DISP2, CEACAM1, NTN1, PTH1R, LRFN5, POGLUT1, DNER, GABRA4, SERPING1, EMCN, TOR1A, HLA-DQB2, BRINP2, F2, IGSF9B, CHST6, CDH18, P4HTM, ATP1B3, PON2, HEPACAM, LRG1, UNC5D, NECTIN1, CDH6, SORCS2, CD44, CEMIP2, BGN, FBLN1, COL6A3, SORCS1, C4B, GABRB1, SLIT2, PTPRC, PLD3, CSPG4, COLGALT2, PTGDS, CD55, THY1, PPT1, ERBB4, DKK2, LRRN1, TMEM106B, CDH5, CDH12, BPNT2, GRID2, GNPTG, GPR107, GRM7, SLC4A7, ITGB2, GLMP, C4BPB, TMEM200C, CLDND1, LCN2, LRRC8B, DCN, CLPTM1L, NOTCH1, APMAP, CNTN5, CLDN12, PTPRS, EVI2A, TMEM132D, LMF1, COL12A1, NAGLU, CD163, NLGN1, NAALADL2, CREG1, B3GALT6, ATRNL1, LAIR1, GPNMB, H6PD, UNC5A, LRRN4CL, PVR, ST8SIA3, ITIH2, SLC60A1, ICAM5, SLC2A13, PRTN3, TMEM63A, SERPINC1, EXTL3, MERTK, NT5E, PLXNB3, CAMK2A, SEMA6A, PTPRT, SV2B, ITIH5, PLPP3, FBN1, NTNG2, FSTL1, CNR1, RNF13, B3GLCT, IL33R, SERPINH1, VTN, NAGPA, SIDT1, NECTIN3, APLP2, BMPR2, CPN2, SCARB2, IL1RAP, ICAM2, VSTM4, HEXB, SCARA3, POMT1, VNN2, B4GALT3, PCDHB10, GLB1, TOR1B, MOG, DPP7, SEZ6L2, ENTPD1, SERPINI1, PTPRK, CACNA2D3, MFAP4, CBLN2, LRP1, FGG, NCAM1, LIPA, DCC, PIEZO1, KCNK9, CBLN4, CELSR3, CALR, CDHR2, FCGR1A, CHST12, POMGNT2, NPC1, EGFR, LY75, ELAPOR1, TOR1AIP1, TMEM179B, TMTC1, SCN3A, GRIN2B, ABCA3, CERS2, SCN2A, EFCAB14, BTN3A3, PRELP, SCN3B, FAT1, SEZ6, PCDHGB2, CNTFR, LY86, NRP1, GAL3ST3, LRP1B, TLR2, LRTM2, KCNMB1, EFNA2, SERPINA1, GLT8D1, LTBR, SLC39A6, LOC102724197, MOXD1, LEPR, LAMB1, FNDC4, SLC12A7, CPQ, PLXNA4, ADAM9, GRM4, TUSC3, FRZB, PCDH17, CNTNAP4, TLN1, OLFML3, PLXNA3, GFRA2, KCNH1, OMG, ATP6AP1, CTSZ, DPP6, OLFM1, IL27RA, OLFM2, NRXN3, ATG9A, CACNA2D1, ITGA5, CADM2, PLXDC1, TOR4A, FUT4, F11R, LAMA1, FSTL4, SYNPR, CDH2, LARGE1, ABCA5, TMEM87A, ABI3BP, PRNP, CADM3, PLXNC1, EPDR1, HRH3, SPOCK3, CD37, TPBG, IGSF8, LINGO2, HLA-DQB1, NXPH1, PCDH8, EPHA2, CD14, SELENON, EDNRB, PLOD3, ENG, STT3A, OLFM3, ITGA6, CD274, STIMATE, PIGN, CELSR2, EPHA1, EMILIN1, SEMA5A, GOLIM4, PBXIP1, FGFR1, PTPRN, TNXB, ITGAM, SERPINE2, THSD7A, PPT2, CDH4, GPX4, RHCG, SLC1A3, ORM1, SHISA9, NID2, SSR2, NAGA, LGI2, IGSF11, GBA1, SEL1L, ITGB4, BCAN, TRIM13, TMX4, ADGRG1, ATP6V0A2, TEK, TMPRSS5, SLC2A1, PSAP, KNG1, HPSE, CD74, DSCAML1, TMEM131, NAAA, WNT7A, RXFP1, OS9, ST6GALNAC6, CSMD3, NAXD, SHISA7, BTN2A1, MYORG, ITGAL, GABBR2, ADAM22, COLGALT1, UGT8, CLPTM1, PODXL, ENPP4, LAMA3, EDEM3, RET, LGI1, CD164, SERPINA6, SLC29A1, SCN1B, LRRC4C, SLITRK4, CDH9, JAG1, CRELD1, EMID1, CLSTN2, ICOSLG, ERMP1, ADCY9, PTGS2, ADAM28, ECE1, GRM1, SUSD1, BST2, CHPF, RNASE6, SLC6A15, CDHR1, PLPP1, SLC12A9, BTBD17, DCHS2, FCGBP, CHRNA4, PTPRU, P2RY12, WNT3, SLC3A2, SCN1A, CNTN4, HLA-DPB1, NLGN4X, TMEM132C, VSIR, ATP2A2, TMEM248, ESAM, IGSF3, MEGF10, MPPE1, ANO5, NTNG1, HSD11B1, TMED9, TRIL, BRINP1, LIFR, B3GALNT1, GALC, GGCX, MET, HLA-C, ITGB3, ABCA8, SLITRK2, HP, PLBD1, AGRN, ATP1B2, ADGRL2, PI16, TMEM106C, SLC7A1, CSMD1, SLC4A1, RELN, SGCD, SYPL1, ERLIN1, MPO, PCDHGC3, IL17D, PTGFRN, IDH2, SLITRK3, GAA, LINGO1, SLC12A5, LAMC3, TCTN1, LRRTM1, NEU1, VCAN, DNASE2, NPTN, TMX3, MAG, RTN4RL1, CD38, HMCN1, FAM171B, EPHA3, AOC3, GABRB2, IL17RA, IGF2R, VSTM2A, CD46, PTPRB, CACNA1A, FLT1, DGCR2, ANGPTL2, ADGRA2, PIGS, MADCAM1, GPR37, SDK2, SEMA4A, PLXNB2, IL1RAPL2, PLBD2, HRG, SLC6A11, PCDH10, CNTN1, CRYM, TOR1AIP2, HLA-DPA1, SPARCL1, CPE, PCDH19, PLD5, TSPAN6, ERO1B, CD180, ISLR, PLOD2, CSPG5, HEPH, CADM4, NRP2, PCDH7, L1CAM, CFI, GAS6, CDH8, SCN2B, CDH7, FTH1, S1PR1, GRIK5, EEF1AKMT4-ECE2, ACAN, ICAM3, CD109, TLR7, ENPP5, GALNT17, NTSR1, AMIGO1, ATP1B1, SCAP, SLC14A1, ABCA2, ATRN, BSCL2, CA11, ITGB8, GPR37L1, COL5A2, STT3B, PECAM1, VWA7, PLXND1, CHST10, TSPAN9, TMEM132E, ATF6B, LRRC8A, RECK, CNNM4, F3, TGFBR3, EFNA3, GGT7, ANTXR1, POGLUT3, MMRN1, MEGF9, MMRN2, LAMC1, ERO1A, SEMA3E, MAN2B1, LRP4, FGFR3, SLC1A4, PROM1, CRYZ, A4GALT, CXADR, HSPA13, CD59, IFNAR1, TMEM117, THBS1, GRIA4, CA14, LRRN2, ITGA2, ERAP2, SLC44A1, TINAGL1, GLG1, ADAM11, GRIN2A, SGCE, COL6A2, SEMA4G, TNN, CD40, FAM174B, CTSL, AZGP1, TMED4, PLTP, PLXNA2, TPCN1, TOR3A, CERS4, RNASE1, UGGT1, CACNG3, TIMP1, QPCT, MGAT5B, BMPER, SCN8A, ITGAV, APLP1, MAN2B2, C1QA, FUT9, SIRPA, CRB1, ABHD12, SGCB, TPBGL, TMEM87B, EMB, PTPRJ, CALCRL, ELFN2, HSPG2, TM2D1, CADM1, ADGRB2, TSPAN7, SLC13A5, GPC1, NXPH3, TM9SF3, ACP2, EFNB3, NRXN1, LAMA5, FAS, LAMB2, PTGER3, FAM171A1, APOB, CDH10, SIGLEC14, APOH, EFNB1, CTSA, GM2A, SIDT2, SLC43A3, RCN1, MANBA, DNM1, ENTPD2, ADGRD1, CACNG2, SULF2, GGH, NEGR1, HLA-DRB5, GLCE, FGF9, TM2D3, P4HA1, OSTM1, SLC15A2, SEMA4B, ASAH1, GABRG2, CRLF1, WFS1, ROBO2, DKK3, SEMA7A, ARSD, TGFB1, RNF149, M6PR, FAM234B, MRC2, LAMP1, THBS2, PPIA, ADGRE5, FOLR1, PTPRN2, BCHE, TMEM59L, TMEM132B, SLC11A2, TMEM63C, TMEM67, TENM3, TMEFF1, CHRDL1, SV2A, EPHB3, PGAP3, SLC22A5, ADORA1, EFNB2, MMP8, SCN4B, ISLR2, ARSK, PTGS1, NUP210, LPAR3, TXNDC15, P2RX4, TENM1, MRC1, LRP11, PLA2G15, SLC23A2, MSR1, CACNA1B, TNR, GALNT18, CDC50A, TMEM25, MDGA2, PCDH1, ASIC2, TMEM9, GPM6A, CDH20, ITM2B, GRIA2, OLFM4, CTBS, FLRT2, SLC15A4, IFNAR2, CACNG8, SLC6A1, ITGAX, VASN, SIAE, SORCS3, CNTNAP2, CNTNAP5, TYRO3, KCNC1, HAPLN1, PLD4, SGCZ, TLR3, C2, CCDC126, PCDHGA9, LGALS3BP, ANO6, ADAM23, NCAM2, CD200, ACE, SLC1A5, FKBP10, CD68, IDUA, EFNA5, CRHR1, HEG1, KIT, GPM6B, NPR2, SLC45A4, ITGA1, NPTXR, PFKP, ADGRB3, GRIK2, LMF2, B3GAT1, PRCP, CPVL, STS, DCHS1, C6orf89, ITPR1, APOD, INSR, IL17RC, ALPL, PTTG1IP, STAB1, OGN, ADGRL4, CD276, TSPAN15, LRRC4, MAN2A2, SMOC1, RAPGEF6, TENM4, SIGLEC1, NLGN4Y, COL6A1, HS6ST1, COL14A1, RPN2, CRHBP, TNFSF12, BRINP3, BTD, SLC17A5, EMILIN2, OSMR, ITGB1, GABRD, NBL1, KCNC4, CHST15, ITGA9, SEMA6B, PCYOX1, ALG9, PKD2, ADAMTSL2, DCBLD1, NOMO2, DAG1, ANOS1, KCNT1, SLC1A2, KIAA0319L, PCDHB8, ADGRB1, ANGPT2, TTYH3, KIAA0319, NRCAM, ANPEP, LRPAP1, HLA-DQA1, CNNM3, GABRA3, SOD3, GALNS, CA10, PLPP2, GABRG3, TIE1, DRD1, CERS6, GXYLT1, FAM174A, GUSB, LSAMP, LYVE1, SLC12A6, ACVR2A, CACNA2D2, CNPY3, CTSC, MASP1, GYPA, PODXL2, ENTPD5, TSPAN3, ASIC1, HPN, MEGF8, POFUT4, CD82, IGLON5, IL1RAPL1, PDGFRA, TIMP3, GABRB3, ITFG1, SLC38A3, TMEM130, HSP90B1, SLC8B1, ADA2, TNFRSF21, CD34, TSPAN33, GLA, SSR1, SLC35A5, SLIT3, ATP6V0E2, GRM5, TSPAN8, PCDHGA10, NCEH1, GRIA1, TMTC3, CPM, ATP6V0A1, NPTX1, NTRK2, HLA-DRA, GRIK3, SEMA4F, ASTN1, NELL2, CLN5, PTPRM, UNC5B, MCAM, VWA1, HTR3A, LRIG2, LRRTM2, LAMA4, THSD1, PYGB, NELL1, NCR3LG1, SORT1, NTRK3, SEMA6D, SLC6A17, GOLM2, C3, SLC7A2, CNTN3, TTYH1, CASD1, GABRG1, ASTN2, HPX, SLIT1, SLC25A27, ELFN1, GGT1, ALCAM, GNPTAB, ARSF, NCSTN, LTF, MFAP3L, STIM1, EPHA4, MDGA1, SCARB1, SERPINA3, SERPINA4, IFNGR2, CNTN2, TSPAN31, SLC44A2, ABCA7, CHPF2, MPZL1, FAM234A, EMC1, CDH11, FGFR2, GGT5, FAT3, ADGRL3, POMT2, CHL1, RPN1, PAMR1, GPAA1, LRRTM3, TMEM259, IGSF1, IL17RB, PCDHGA6, C8A, C1R, POMK, GDPD2, LRP2, KIRREL3, GNS, PACC1, SLC29A2, SLC39A14, SPPL2A, PLOD1, LNPEP, GFRA1, FGL2, ANGPTL4, GABBR1, PTK7, GRM3, TMEM108, ERBB3, SLC4A10, SGSH, ATF6, HEXA, CDH13, PTDSS2, SUSD2, ITGB5, GOLM1, MAGT1, NRXN2, BACE1, ITGA7, SPON1, SLCO1C1, CNTN6, SEZ6L, MME, ANO3, TMTC4, SLC24A2, LRRC24, CD40LG, SLC2A4, CRB2, GRIA3, INHBB, JAM2, TMC7, CSF1R, RAET1G, AMIGO3, HLA-DRB1, SEL1L3, IL6ST, LAMP2, GLRB, LRRTM4, ADAM17, FAM171A2, VSIG10, LILRB1, HYOU1, CALU, TMEM245, A2M, DPYSL2, EPHB1, GRIK1, P2RX7, LRP10, TMEM132A, PCDH9, ENPP2, DPP10, SCG3, BSG, SLC9A7, IDS, MAN1A1, TLR4, SLC39A12, ARSB, CP, VWF, LRRC32, PTPRZ1, EPHB2, GABRA2, B4GAT1, CYBB, LUM, TUBB, EDIL3, BCAM, HS6ST3, CPD, LGMN, PPIB, IGF1R, NFASC, SEMA4D, TMEM178B, FOLH1, CSF2RA, RNF130, KCNK3, TF, CNDP1, SUN2, ICAM4, ICAM1, CD47, NEMP1, PGAP1

Column: ac5c02455_si_005.xlsx-Sheet1-Unnamed_1; ac5c02455_si_006.xlsx-Sheet1-Unnamed_4
Genes (1004): ORM2, CTSA, P2RY12, CHORDC1, MERTK, CDH6, SHTN1, SLITRK3, LMF2, TALDO1, FBXW9, EIF4ENIF1, SLC25A22, SCYL1, BLTP1, IGLON5, CAMSAP2, ITGA6, FN1, SEMA4B, KMT2A, P2RX7, ITGA2, NXPH1, PAM, SIDT1, ASAH1, EMILIN1, GPSM1, KRT19, HEXA, RAB2A, CTSD, TNR, MOG, SLC6A15, KNG1, MSN, VCAN, TPP1, ZFR, SV2B, SLC39A10, ASTN1, SCPEP1, NRXN3, CA14, MAN2B1, DVL1, EDNRB, SGCD, DOCK8, HSP90AB1, CACNA1E, STAG2, AQP1, PLEKHF2, BCAN, EPHA2, TMEM63A, IFNGR1, CAPZB, NPTN, GCC2, PEX1, VDAC3, TENM4, SEPTIN4, NBL1, SLC7A2, ITIH5, PLXND1, PPT1, SLC1A4, MYO18A, ELFN1, PCDH9, OGN, TMEM9, SORCS1, EFNB3, SLITRK4, TMED9, CD5L, B3GAT3, FOLH1, PKM, SGCB, CNTNAP4, TPR, LNPEP, APMAP, CNTN3, CBLN2, CNNM3, FLOT1, LRP2, CLN5, BTN3A3, MEGF9, B4GAT1, PTK7, SCARB2, NAGLU, POMT1, GPM6B, ERBB4, ANKHD1, ACP2, GPAA1, IDH2, FGFR1, ARHGEF25, GPC5, HLA-DRA, PRNP, KIF7, ATP6V0A1, SEZ6L, L1CAM, CLDND1, PLXNC1, SKIC2, YAP1, LEMD3, TPBG, SCN1A, CD276, SLC2A1, ABCA2, SLC9A7, GNPTG, LRRC8A, CASD1, C8A, PTPRC, CD44, BTBD17, KIAA0319L, CDH9, CPM, KPNB1, PLCG2, ITFG1, VWA7, CDH5, LGMN, PLP1, SPATS2L, CNTN4, MAP1B, TGFBR3, IL6ST, ASPH, EPHB3, ANP32E, EPDR1, TMEM63C, JAM2, SCG3, AOC3, ANO6, PON2, NAAA, TSPAN8, FBN1, CACNA2D3, ALG9, IL1RAPL1, CD200, NQO2, MCAM, SFXN5, GABRG2, ENO1, PPIB, EDIL3, LRTM2, CDC5L, HNRNPH1, CERS4, ASTN2, MAN2B2, TMTC3, DPYSL2, F3, ITIH2, ENPP6, ESAM, HSPG2, M6PR, NCAM2, BRINP1, COLEC12, HRG, LRP1B, LRRC49, ST8SIA3, TPCN1, SLC44A2, NLGN4Y, CHL1, LRFN4, CCT5, GABRB2, OSTM1, CPD, ELFN2, SYT3, LIG3, TOR2A, ROBO2, SIAE, PLXNA4, CDH2, SLC12A9, APOB, CNTN6, TMEM132A, PIGS, CPE, SEMA7A, PDE4DIP, DCN, PODXL, NUP210, NRP2, GDPD5, DNAH8, ATP1B1, SLC12A4, SPARC, PLXNA2, JAM3, ALDOA, VTN, PLPP3, GAA, CACNG2, ART3, SDCBP, PTPRT, COBL, GABBR2, VWF, NEO1, IGSF9B, FAT1, GALC, SLC24A2, GPR158, UGGT2, LAMA2, LRPAP1, PSAP, VSTM2A, ITGB5, CCDC85C, PFN2, UFL1, HSPA9, ADGRL3, POMGNT2, PCSK2, NPR2, NTN1, TSPAN15, TF, NEGR1, B3GLCT, TNS1, IL1RAP, LMAN2, PCDHGB1, CD74, TYMP, JCHAIN, SEL1L, NPTX1, S1PR1, RCN1, FAM234A, NT5E, PCDH1, SEMA6D, DISP2, PRELP, SLC25A3, ITGAV, LGI3, ADORA1, MAG, LIPA, BSG, CXADR, FMOD, CRYAB, ASIC2, HSPH1, GRIN2A, SLC44A1, SLC14A1, POMK, SIL1, SLC6A11, TTC39B, CERS2, CD63, PEBP1, ADAM23, NPTX2, NTNG1, RGS6, CLPTM1, PIGT, ITGAX, NCAM1, VDAC2, LAMB1, CACNA2D1, GAP43, SYNE1, ITGB2, SHISA7, TOR1A, CTSF, GANAB, CTBP1, APLP1, SLC39A6, IGSF1, ARF1, FAM171A1, CBLN4, HP, FCGR1A, RPAP3, CDH10, EPHB2, PTPRK, SMOC1, ALDOC, ANO3, STX1A, HYOU1, KIT, POGLUT1, F11R, ICAM5, LAMB2, PTPRN2, DPP7, DNAH9, BCAM, SLC22A5, CSPG5, SEMA4C, GGT1, CNTN2, LRRTM4, GRM5, RTN4R, SLC12A2, COL6A3, ATP5PO, COL14A1, NECTIN1, CADM3, ATP1B2, THY1, TCF25, CRHBP, UGT8, SLC6A8, SPTAN1, AZGP1, RANBP2, GLB1, SLC15A2, PFDN6, VCP, ATP2B2, GRM8, BPNT2, ATRN, GOLM1, CREG1, CD163, TMEM132E, ATG9A, ZC3H7A, ACTG2, ARL3, STT3B, MAP1A, SEMA6A, TNXB, SLC12A7, MDH1, CNNM2, NELFB, SACS, TMX3, HK1, F2, GNAO1, SERPINA3, THSD7A, KCNC4, MACROH2A1, GAPDH, BTN2A1, SIRPA, TFRC, ATP6V1B2, TMEM132D, TRRAP, PALLD, SERPINI1, AHSG, SPON1, TENM1, CNTNAP2, LRP11, NCAN, NAGA, CACNG8, EMC10, PODXL2, SERPIND1, ITIH3, PTPRD, NDEL1, ACAN, MET, SEZ6L2, PSMA3, FUCA1, CNTNAP1, CD38, RAP1GAP2, GLG1, INPP4A, ERO1A, SLC39A14, GGT7, GRIK2, MARCKS, CD34, KAZN, MAN2A2, BST2, ALCAM, SERPINC1, SORT1, GRIA2, TTL, ANTXR1, EPHA3, ECE1, TUBB6, CSMD1, SFXN1, ADGRB2, TMTC4, ISLR2, LAMP2, CD47, AMIGO1, NUP98, EMC1, CDH4, SV2A, SLC4A8, CHUK, TMX4, EVI2A, PLXNB2, PI16, ASIC1, CADM4, FCGBP, GRM3, PYGB, TMEM130, AKAP8L, GLUD1, SLC1A2, SORCS3, LSAMP, CD9, C1R, ACE, FAT3, ENO2, PLOD3, GNB1, DAG1, COL12A1, ERP29, FKBP9, LRP1, MPZ, NRXN1, CDH20, CACNG3, AUH, EXOC4, PCDHGA9, MANBA, MEGF10, SCN3B, ADGRG1, SLC3A2, SEMA4D, FGG, MELTF, FAM171A2, CIT, SCN2B, GFAP, SLC39A12, ITM2B, POLR2A, NEFM, NTRK3, CDH7, SPOCK3, GABRD, TUBA1A, CD151, SERPINE2, SORCS2, MDGA2, IGF1R, ISLR, NRXN2, LRIG1, WFS1, OLFML3, ATRNL1, DKK3, APLP2, UQCRC1, LRRC8B, CD55, OPCML, SUSD2, UNC5C, ITGB1, CD82, GLA, HLA-DPA1, PTPRU, GPM6A, LAMP1, LGI1, UGGT1, WWP1, PLXDC2, MAGT1, ENPP4, NPTXR, CD58, TUBB, PBRM1, TMEM126A, COLGALT2, HSD11B1, BACE1, EFNA5, PLA2G15, CNP, BRINP2, RAB3D, PICALM, USP9Y, LAMA1, ACVR1, CNDP1, LAMC3, SEMA4A, BTD, GOLIM4, CNPY3, ITIH4, RPN2, ABI2, CACNA1A, PBXIP1, SCARB1, TUBB3, SERPING1, BGN, TMEM87A, CLSTN2, SF3B1, GABRA1, SLC45A4, LRP4, ENTPD1, CALR, GRM7, CRIP2, DNASE2, TTYH3, HBD, SLC17A7, HSP90B1, QSOX1, NELL2, KPNA6, GOLGA2, GPC1, GABRA3, CPVL, ADCY9, EFNB2, EXOC3, THBS1, PGAP1, LTF, FBLN7, CDH8, SYNPR, FOLR2, OMG, TMEM259, FBLN1, SLC4A10, CNTN5, LMAN2L, SLIT1, PECAM1, TOP1, ENPP2, DPP6, SDK2, ABCA8, CPT2, UQCRC2, PTDSS2, NRP1, GGT5, ACVR2A, S100B, IGSF21, CNR1, ATP5F1B, C3, PIN1, GM2A, ENTPD2, INSR, ALDH4A1, FGFR2, SV2C, CLPTM1L, RPN1, PARK7, CADM2, PFN1, SHISA9, PSAT1, NCEH1, NFS1, RTN4RL1, GABRA2, ENPP5, LGALS3BP, GPR155, SLC2A13, LRFN3, SERPINH1, SERPINA1, RPLP0, TBC1D9B, ABCA5, GRIA3, ATP6AP2, C4A, COLGALT1, CP, LRRTM1, UBA5, YWHAQ, ERLIN2, EPHB1, GGH, ERMP1, GABRB1, CACHD1, ITGA3, SEC24B, EXTL3, GPR107, CRELD1, PPP6R1, GFRA2, VASN, CDH11, CAMK2N1, APOH, TENM3, IGSF11, GPNMB, NECTIN3, IDS, LRG1, COG1, SLC17A6, STXBP1, GALNS, HS2ST1, KCNH1, CSMD3, ACAP2, ITGA1, PTPRM, NID2, PTGDS, MPZL1, PCDH19, SLC17A5, CDH18, SPOCK2, MMRN2, DNPEP, SOD3, SOD2, SEPTIN7, IGSF8, MPO, CNTFR, PRCP, UGP2, OLFM1, NLGN1, CTSC, NCSTN, GNS, VAC14, PRRT3, AGT, SORL1, TRIM13, SLC43A3, FGFR3, PCDHA7, ITGAM, SCN8A, MRPS27, SRRM2, IGSF3, GRID2, ADAM10, SLC4A7, GRIN1, VPS4A, SSR1, SLC38A3, TUSC3, KIAA1549, CTBS, STT3A, TMEM25, PCYOX1, CRYM, ADGRB3, PTPRJ, GRIN2B, OLFM2, PLD3, CSPG4, COL6A1, ADAM22, SCN1B, NLGN4X, CRMP1, PTPRS, CFH, GRIA1, EFNB1, CALU, ITGB4, APLNR, ITGB8, LAMC1, NLRX1, HAPLN4, CSMD2, PLXNA3, AP1B1, ATP1B3, NSF, ABCA3, CTSL, FAM171B, CLU, NPC2, BSCL2, ANPEP, LRRC4B, GDE1, NCDN, GAS6, CTSZ, CAMK2B, FRZB, LRRTM2, FTH1, GABRA5, RNASE1, ADAM17, ICAM1, MEGF8, ARSB, CACNA2D2, ADAM9, MOXD1, PTGFRN, MFGE8, CNNM4, TMEM132B, TMEM181, TOR1AIP1, RHOC, TYRO3, RDH12, CADM1, BMPR2, RNASE6, SYPL1, GPI, PCDHGA11, TRHDE, PCDH7, TTN, STIM1, NRCAM, PTPRN, CLIP4, PFKP, MYO5A, LRRC41, OLFM3, MICAL3, NOMO2, GRIA4, EGFR, TMEFF1, HPX, FLRT2, ADGRL1, NOTCH1, LAMA4, ADGRL2, HEPACAM, CD109, CA10, ADAM11, TMEM106B, TM9SF3, PTPRG, JAK2, SLC6A17, TXNL4A, PCDH17, LINGO2, ALPL, SLIT3, SLC1A3, FUCA2, SPARCL1, TMEM245, ATP6AP1, SLC29A1, VWA1, CKB, GABRA4, LUM, RTN4RL2, SLC23A2, SMPD3, PKP4, PCDHGC4, CD59, MDH2, HAPLN1, NTM, HAPLN2, ZC3HAV1, CDH13, LRRC4, CFAP58, UBE4A, SCN2A, PPP1R9A, SNX13, ARSD, TOR1AIP2, HSPA13, DCX, RNF130, PLXNA1, AXL, KCNC1, CPQ, DPP10, NPC1, TMEM178B, FAS, PCDHGC5, TMEM59L, NTRK2, NCLN, FSTL1, SYN1, SLC12A5, ORM1, A2M, TNFRSF21, CELSR2, TLN2, GRID1, KCNMB4, SLITRK1, TUBB2A, SLC4A1, VPS13D, VSNL1, GRM2, GABRB3, CD14, PLXNB1, LRRTM3, RAB21, H2AX, HEXB, LMBRD1, SUN1, CAMK2A, AP2B1, SLIT2, APOD, P4HA1, LAMA5, LINGO1, GSTT2B, GAD1, EMILIN2, NTNG2, PTPRF, NFASC, GOT2, SLC6A7, GRM1, DCC, DNAH10, MAN1A1, SLITRK2, CERS6, CD46, SLC12A6, PLXNB3, COL6A2, PDGFRB, PTGS1, FLT1, TENM2, PLBD2, SLC9A6, GRIK3, SLC13A5, IGF2R, GBA1, FLRT3, KIRREL3, ENTPD3, TINAGL1, KLK6, CTSH, ITGA7, C1QA, MAP2, TNC, UCHL1, GABBR1, PTTG1IP, CDC50A, CA11, CYBB, LAMP5, AGAP3, CNTN1, EPHA4, RAB4A, CPNE9, CNTNAP5, AGRN, OS9, PCDHGC3, FAM234B, SCN4B
